Paper: PMC12887267
Gene lists read by software from the paper's tables and supplementary files (Rummagene). Names were converted to human gene symbols, whatever the organism studied; row order is not kept.

Column: mmc1.pdf-4-gRNA_Name; mmc2.pdf-9-gRNA_Name
Genes (5): KCNH2, PLN, RBM20, TNNT2, TPM1
